Gene lists read by software from the paper's tables and supplementary files (Rummagene). Names were converted to human gene symbols, whatever the organism studied; row order is not kept.

Genes (8): EFTUD2 HK2 LDHA PFKL PFKM PFKP PKM YTHDF3
Column: 13046_2022_2538_MOESM1_ESM.docx-0-Antibody
Caption: with gradient alcohol. Then we repaired the antigenic sites of section with EDTA buffer (**1**)  Additional file 1

Paper: PMC9724358
